Paper: PMC10776744
Gene lists read by software from the paper's tables and supplementary files (Rummagene). Names were converted to human gene symbols, whatever the organism studied; row order is not kept.

Column: 40618_2023_2123_MOESM2_ESM.docx-5-Gene
Caption: Supplementary file2 (DOCX 104 KB)
Genes (10): BMP1, CRTAP, FKBP10, P3H1, PLOD2, SEC24D, SERPINF1, SERPINH1, TMEM38B, WNT1
